Source: Rummagene, which extracts columns of genes from supplementary tables. Genes are given as human symbols even where the study used another organism, and not in the table's order.

Genes (742): A1CF, AAK1, ABCA1, ABCC4, ABHD5, ABI2, ABL2, ABR, ACADSB, ACBD5, ACSL3, ACSL4, ACVR1C, ACVR2B, ADAM12, ADAM19, ADAM9, ADAMTS18, ADAMTS19, ADAMTS6, ADAT1, ADGRL1, ADM, ADNP2, AGPS, AKAP7, ALDH5A1, ALS2, AMMECR1, AMOT, ANK2, ANKIB1, ANKRD11, ANKRD52, ANKS1A, ANKS1B, AP1S3, APCDD1, ARB2A, ARHGAP17, ARHGAP21, ARHGAP26, ARHGEF10, ARHGEF12, ARHGEF26, ARID2, ARID3A, ARK2N, ARL4C, ARL6IP6, ARMC1, ARMCX2, ARPP21, ASCL2, ASPN, ATAD2B, ATF2, ATOSB, ATP10A, ATP11C, ATP1A2, ATPAF1, ATXN7, B4GALT1, B4GALT4, BAK1, BAZ2B, BBX, BCL11A, BCL7B, BCL9L, BCLAF3, BCR, BFAR, BHLHE22, BHLHE40, BHLHE41, BICD2, BICRAL, BLOC1S2, BOD1, BPNT2, BRAP, BRWD1, BRWD3, BTBD7, C1GALT1, C2CD2L, C2CD5, C9orf40, CACNA1C, CACNB4, CAMKK2, CAMSAP1, CAPZB, CARM1, CARMIL1, CASZ1, CCDC28A, CCDC6, CCN2, CCND2, CCNJ, CCNJL, CCSER2, CD200, CDH11, CDH2, CDH4, CDK13, CDK2AP1, CDK6, CDK8, CDR2L, CEBPG, CELF1, CELF2, CELSR1, CEMIP2, CEP350, CEP68, CHAC1, CHD1, CHFR, CHIC1, CHORDC1, CHSY1, CIPC, CKS2, CLASP2, CMTM4, CNOT12, COL10A1, COL11A1, COL19A1, COL1A2, COL22A1, COL5A1, COPS2, COPS7B, COX5A, CPEB2, CPEB3, CPEB4, CPED1, CPSF2, CREB1, CREBBP, CREBL2, CREBRF, CREBZF, CRLF3, CSNK1G1, CTDSP2, CTNNBIP1, CTNND2, CTSV, CTTNBP2NL, CUL3, CYRIB, DAB2, DAPK1, DCAF7, DCBLD2, DCDC2, DDX17, DDX3X, DDX55, DENND10, DENND1B, DEPDC1B, DIDO1, DLG4, DLG5, DLGAP2, DMXL1, DNAAF9, DNAJA2, DNAJC21, DNAJC24, DNM1L, DOCK4, DRAM1, DUSP4, DUSP5, DYRK1A, E2F7, EAF1, EDRF1, EHD1, EIF3A, EIF4G2, EIF5, ELAVL2, ELAVL3, ENC1, ENTPD7, EP400, EPB41L3, EPC2, EPHA2, EPHA7, EPS15, ERC2, ERLIN1, ERO1B, ESAM, ESR1, ESRP1, ETNK1, EYA3, EZH2, FA2H, FAIM, FAM8A1, FBXL19, FBXO11, FBXO28, FBXO45, FGD1, FGF9, FHIP1A, FKBP3, FNIP1, FOXP2, FRAT1, FRAT2, FRMD4B, FUT9, G3BP2, GABRA4, GABRB3, GALK2, GALNT10, GALNT7, GATA4, GDF11, GGA3, GJA3, GMDS, GMFB, GNA13, GNPNAT1, GPR12, GPR146, GPSM1, GRB10, GRHL3, GRK2, GRSF1, GSK3B, GTF3C2, HACD1, HAO1, HAPLN1, HAS2, HAS3, HECTD3, HECTD4, HELZ, HEPHL1, HGF, HIPK1, HIPK2, HMCN1, HMGA1, HMGA2, HNF1B, HNRNPUL1, HOMER1, HOOK1, HOXA5, HOXA9, HOXC4, HOXD13, HPGD, HS6ST1, HTR2C, HUWE1, ICE1, IGF1, IGSF3, IL20, INHBB, INTS2, INTU, IPMK, IPO7, IPPK, ITGA5, ITGB8, ITPR1, ITPRID2, JAG1, JAKMIP2, JARID2, KALRN, KAZN, KBTBD8, KCMF1, KCNE4, KCNH7, KCNJ2, KCNK1, KCNN3, KCNQ4, KDM6A, KIAA0319L, KIAA1549, KIAA2013, KIF21B, KLF4, KLHL15, KLHL17, KLHL18, KLHL24, KLHL42, KMT2C, KMT5A, KMT5C, KPNA2, KPNA3, KPNA6, KY, LARP1, LARP4B, LASP1, LCOR, LHFPL4, LHX1, LIF, LIN52, LINGO1, LLPH, LMAN1, LMLN, LNPK, LNX2, LOX, LOXL2, LPP, LRCH1, LRRC59, LRRTM4, LSM11, LSM12, LTBP1, MAB21L1, MAGI3, MAL2, MAN1A2, MAN2A1, MAP10, MAP1A, MAP1B, MAP2, MAP3K1, MAP3K2, MAP3K9, MAP9, MAPK6, MARK1, MAT2A, MATR3, MCC, MCL1, MED13L, MEF2C, MEGF11, MEGF9, MEX3B, MEX3C, MFAP3L, MFHAS1, MFSD6, MGAT4A, MIB1, MICAL3, MIER3, MITF, MKNK2, MKRN3, MLEC, MMP14, MMP16, MNX1, MRAS, MREG, MSANTD1, MTDH, MTFMT, MTM1, MTMR1, MTPN, MTX2, MXI1, MYCBP, NAA15, NAB1, NABP1, NACC2, NAGPA, NAMPT, NAP1L5, NATD1, NCAM2, NCEH1, NDFIP2, NEK6, NETO1, NEXMIF, NFE2L3, NHS, NHSL1, NID1, NIPAL4, NIPBL, NKTR, NLK, NOVA1, NRAS, NRG2, NRIP1, NSD2, NTN4, NUDT11, NUP153, NUP50, NUS1, NWD2, NXPE3, OAF, OCLN, OSBPL11, OSBPL2, OTUD1, OTUD4, PAK2, PALM3, PAN3, PATL1, PAWR, PCDH18, PCDH9, PCGF5, PCNX1, PDCD10, PDE4B, PDE4D, PDHX, PDIK1L, PDXDC1, PEDS1, PELI2, PFDN4, PFKFB2, PFKFB3, PGM2L1, PGR, PGRMC2, PHF14, PHF21A, PHF3, PHF6, PHLDB2, PIK3C2A, PIK3R3, PIM1, PITPNC1, PJA2, PLCB1, PLEKHH1, PLEKHM3, PLOD2, PLXNA2, PMEPA1, POM121, POM121C, PPIG, PPP1R15B, PPP2R3A, PPP3CB, PPP3R1, PRELP, PRKAG2, PRKCD, PRKCQ, PRR5L, PSD3, PTEN, PTER, PTGS2, PTP4A1, PTPN13, PTPN3, PTPRD, PTX3, PURA, PURG, PWWP3B, PXYLP1, PYGO2, RAB11A, RAB5IF, RAD17, RANBP10, RANBP9, RAP1A, RAP2C, RASSF3, RB1, RBM20, RBM24, RBM47, RBMS1, RBSN, RCBTB1, RCN1, RCN2, RCOR1, REEP3, REEP4, RELCH, RELL1, REPS2, RERE, RESF1, REST, RFX7, RGS4, RGS6, RHOQ, RHOU, RIMKLA, RLF, RNF138, RNF170, RNF215, RNF6, RP2, RPGR, RPRD2, RPS6KA2, RPS6KA6, RTF1, RTN1, SACS, SALL1, SAMD8, SAR1B, SBNO1, SCAI, SCML4, SEMA6D, SENP5, SERBP1, SERP1, SFMBT2, SGCB, SH3D19, SH3KBP1, SH3PXD2A, SH3RF1, SHC4, SIRAL1, SIRAL2, SLC10A4, SLC12A2, SLC16A6, SLC19A2, SLC1A1, SLC22A23, SLC24A4, SLC25A16, SLC25A20, SLC25A36, SLC25A37, SLC26A9, SLC2A13, SLC35E2B, SLC38A2, SLC4A4, SLC6A15, SLC6A6, SLC71A1, SLC7A11, SLC9A2, SLF2, SMAD1, SMAD4, SNN, SNX30, SOCS6, SOCS7, SOX17, SPOCK2, SRCAP, SRGAP1, SRP19, SRSF3, SSH2, SSX2IP, ST6GAL2, ST8SIA1, ST8SIA4, STAC2, STK39, STMN1, STRADB, STRBP, STYX, SULF1, SYT10, SYT2, TAB3, TANC2, TAOK1, TBC1D30, TBC1D32, TBC1D4, TCF12, TCF7L2, TENT2, TENT5C, TESK2, TET1, TET2, TET3, TFAP2A, TFAP2C, TFAP2E, THAP2, THRAP3, TIMCC, TLCD4, TLK2, TMC7, TMCC1, TMED10, TMEM135, TMEM184B, TMEM200B, TMEM248, TMEM255A, TMEM260, TMEM33, TMEM43, TMEM64, TMEM68, TMEM88, TMTC3, TNKS2, TNPO1, TNRC6A, TNRC6B, TNRC6C, TOB1, TP53INP1, TP53INP2, TP63, TPPP, TRERF1, TRIB2, TRPC3, TRPC6, TRPS1, TSC22D4, TSLIG3A, TSLIG3B, TSPAN14, TTC13, TTC28, TTPAL, TWF1, TXNDC15, UBAC1, UBE2D1, UBE2E2, UBE2G1, UBE2H, UBE2J1, UBE2K, UBE2QL1, UBE3A, UBE4B, UBN2, UBR3, UBTD2, UBTF, UCK2, ULK1, ULK2, USF3, USP15, USP25, USP27X, USP3, USP37, USP9X, UTY, VANGL2, VMA21, VSIG10, WAPL, WIPF2, WNK1, WNK3, WNT5A, XKRX, YAF2, YPEL1, YTHDF3, YWHAE, ZBTB18, ZBTB38, ZC3H7B, ZCCHC2, ZCCHC24, ZDHHC18, ZDHHC20, ZDHHC6, ZDHHC7, ZFC3H1, ZFHX3, ZFHX4, ZFX, ZFY, ZIC5, ZNF148, ZNF217, ZNF275, ZNF385B, ZNF410, ZNF462, ZNF469, ZNF516, ZNF608, ZNF655, ZNF697, ZNRF3, ZSWIM6, ZYG11B
Column: pone.0093271.s001.xlsx-mmu-miR-26b-Supplementary_Table_1_Predicted_targets_of_mmu-miR-26b_by_TargetScan_database_version_6_2
Caption: the presence of conserved 8 mer and 7 mer sites that match each miRNA. **Table S1**  Human orthologs of all predicted target genes. 747 conserved targets for miR-26b (832 conserved and 248 poorly conserved sites); 1003 conserved targets for miR-27a (1098 conserved and 440 poorly conserved sites); 276 conserved targets for miR-143 (289 conserved and 105 poorly conserved sites) and 201 conserved targets for miR -150 (207 conserved and 109 poorly conserved sites).(XLSX)  Click here for additional data file

Genes (997): ABCA1, ABCB9, ABHD17C, ABL2, ACE, ACLY, ACTA2, ACVR1C, ACVR2A, ADAM19, ADAMTS10, ADAMTS6, ADAMTSL1, ADAMTSL3, ADCY3, ADCY6, ADD1, ADD3, ADGRG6, ADGRL2, ADORA2B, AFAP1, AFF3, AFF4, AGFG1, AGGF1, AGO2, AGPAT3, AGPS, AGRN, AK2, AK4, AKIRIN1, ALDH1L2, ALDH4A1, ALG9, AMMECR1L, AMOTL2, AMPD3, ANK1, ANK2, ANK3, ANKIB1, ANKRD17, ANKRD6, ANKS1A, ANTXR2, APAF1, APBA2, APC, APPBP2, AQP11, ARF6, ARFGEF1, ARHGAP1, ARHGAP32, ARHGEF26, ARHGEF6, ARID1B, ARID2, ARL4C, ARMC8, ARPP19, ARRDC4, ARX, ASIC1, ASPH, ATP11C, ATP2B1, ATP6V1A, ATPAF1, ATRX, ATXN10, B3GNT7, B4GALNT4, B4GALT3, BAG2, BAHD1, BAZ2B, BBC3, BBX, BCAN, BCORL1, BDP1, BEND3, BEND4, BEX3, BLTP1, BLTP3A, BMI1, BMP3, BMPR1A, BRD8, BRPF3, BRSK1, BRWD3, BTG1, BTG2, C11orf58, C11orf87, C1GALT1, C1orf21, C1orf52, C2CD2, C6orf120, CA10, CA12, CA7, CABLES2, CABP1, CACNA1A, CACNA2D3, CACNB2, CACNG2, CACYBP, CALD1, CALM3, CALU, CAMK2D, CAPN15, CASC3, CAVIN2, CBFA2T3, CBFB, CBLB, CBX5, CCDC120, CCDC149, CCDC28B, CCDC50, CCDC71, CCDC85C, CCDC92, CCM2, CCN4, CCNA2, CCNG1, CCNJ, CCNK, CCNT2, CCNY, CCNYL1, CD28, CD2AP, CDC14B, CDC25B, CDC27, CDC42BPB, CDH11, CDH5, CDH6, CDIP1, CDK14, CDK18, CDK5R1, CDK6, CDK8, CDS1, CDYL, CEMIP, CEP135, CEP85L, CERS6, CFAP97, CHD6, CHD7, CHKA, CHRM1, CHST1, CHST2, CIPC, CIT, CKAP4, CLCN5, CLPP, CNOT1, CNOT7, CNR1, CNTNAP2, COA7, COLGALT2, COMMD3-BMI1, CPD, CPEB3, CPEB4, CRACDL, CREB1, CREBRF, CREM, CRTC1, CSDC2, CSF1, CSNK1D, CSNK1G1, CSRNP1, CSRP2, CTCF, CTDSP2, CTH, CYP1B1, CYP39A1, CYTH1, DCAF12, DCAF7, DCC, DCP1A, DCP2, DCUN1D4, DCX, DIPK1A, DKK2, DLGAP3, DLL4, DMXL2, DNAJB9, DNAJC13, DNAJC27, DNAJC3, DOT1L, DPY19L3, DROSHA, DTNA, DTX4, DUSP5, DVL2, DYNLL2, DYRK1A, E2F6, E2F7, EBF3, ECE1, ECE2, ECPAS, EDAR, EDEM3, EDNRA, EDRF1, EEIG1, EEPD1, EFNA2, EFNA3, EFNB2, EGFR, EHD3, EHF, EID1, EIF2S2, EIF5, ELFN2, ELL2, ELMO1, EML1, EN2, ENAH, ENC1, ENPEP, EPB41, EPB41L1, EPB41L4A, EPHB2, ERG, ERI3, ERICH3, EVI5, EYA1, EYA4, FAM120C, FAM133B, FAM13A, FAM184A, FAM193B, FAM222A, FAM222B, FAM76B, FAM78A, FAM8A1, FAM91A1, FBRSL1, FBXL20, FBXO10, FBXO32, FBXO33, FBXO46, FBXW7, FGD6, FGF1, FGF14, FLRT2, FLRT3, FNDC3A, FOSB, FOXN3, FOXO1, FOXP2, FOXP4, FRMD6, FRS3, FRYL, FZD3, FZD4, FZD7, GAB1, GABRA6, GABRB3, GALNT1, GALNT3, GALNT7, GAREM1, GATA2, GATAD2A, GATC, GCC2, GFOD1, GFPT1, GFPT2, GIPC1, GJA5, GLIPR2, GLRA2, GLTP, GNG12, GNS, GOLGA1, GOSR2, GPAM, GPD1, GPD1L, GPD2, GRAMD1C, GRB2, GREM1, GRIA3, GRIA4, GRIK3, GRIN2D, GRM5, GSE1, GSK3B, GSPT1, GTF2I, GXYLT1, GZF1, H3-3B, HAPLN1, HBEGF, HCN4, HDX, HEG1, HEPHL1, HERPUD2, HIC1, HIP1, HIPK2, HIVEP2, HLX, HMGB3, HMGCR, HMGCS1, HMGXB3, HNRNPF, HOXA10, HOXA13, HOXA5, HOXB3, HOXB8, HOXC11, HOXC6, HSP90AA1, HUNK, HYCC1, HYCC2, HYOU1, ICOS, IER3, IFITM10, IGF1, IGLON5, IKZF1, IKZF2, IL10, ING5, INO80D, INPP5J, INSM2, INSR, IPPK, IRF4, IRS1, ISL1, ITGA2, ITGA5, ITPKC, ITSN2, JAZF1, JMJD1C, JOSD1, JPH1, KAT2B, KBTBD8, KCMF1, KCNK2, KCNN3, KCTD4, KCTD8, KHSRP, KIAA0319L, KIAA0513, KIF21A, KIF21B, KIF3A, KIF5C, KITLG, KLF12, KLF3, KLF8, KLHDC3, KLHL29, KLHL31, KLHL4, KMT2C, KMT5B, KPNA3, KPNA6, KPNB1, KRAS, KRR1, L2HGDH, LARP4, LBH, LCOR, LDLR, LEKR1, LGI2, LHFPL6, LHX8, LIF, LIFR, LIMK1, LIMK2, LITAF, LONRF1, LOX, LPAR6, LPCAT1, LPIN1, LPIN2, LPL, LRATD2, LRP6, LRRC55, LSAMP, LSM12, LYPD3, LYSMD4, MAGI2, MAGI3, MAL2, MAML2, MAN1A1, MAN2A1, MANEAL, MAP1B, MAP2K4, MAP2K7, MAP3K12, MAP3K14, MAP3K2, MAPK10, MAPK14, MAPK8IP3, MAPKAPK3, MAPT, MARCKS, MATN3, MBD2, MBTD1, MCL1, MDFI, MDGA1, MED12L, MED13, MED14, MEF2C, MEIS2, MEPCE, MET, MFHAS1, MFSD2A, MICAL3, MICU3, MIER2, MIER3, MIGA2, MITF, MKNK2, MMD, MMGT1, MMP13, MMP16, MNT, MOB1B, MOSMO, MOSPD3, MRPS14, MSL1, MSN, MSTN, MTMR4, MTSS2, MTURN, MYCBP, MYEF2, MYOCD, MYT1, N4BP1, NAA15, NAA50, NABP1, NAP1L2, NAP1L3, NAP1L5, NAPG, NAV1, NAV2, NCALD, NCAM1, NCBP3, NCOA1, NCOA5, NCOA7, NDUFS4, NEBL, NECAP1, NEDD4, NEK2, NEK6, NEO1, NETO1, NEURL1B, NEURL4, NEXMIF, NF1, NFASC, NFAT5, NFATC1, NFE2L2, NFIA, NFIB, NFKBID, NFX1, NGFR, NHS, NIPAL4, NKAIN1, NLK, NLN, NOL4, NOVA1, NPAS3, NPEPPS, NPR1, NPTX2, NR1D2, NR2C2, NR2F2, NR2F6, NR5A2, NRARP, NRAS, NRBF2, NREP, NRK, NRP2, NRXN1, NSD1, NSD2, NTN1, NUP153, NXF1, NXT2, OAF, OLFM3, ONECUT2, OPA1, OPN5, OSBPL11, OTULIN, OTX2, PAK6, PALM2AKAP2, PANK1, PAPPA, PAQR9, PARD6B, PATZ1, PAX9, PCNX1, PDE10A, PDE3A, PDE3B, PDE7B, PDE8B, PDGFRA, PDHX, PDIA5, PDPK1, PDS5B, PDXK, PDZK1IP1, PEAK1, PEDS1-UBE2V1, PELI2, PGAP1, PGM2L1, PHB1, PHF13, PHLPP2, PIK3R3, PITPNM2, PKIA, PKNOX2, PLA2G6, PLAG1, PLAGL2, PLCL2, PLEKHA6, PLEKHH1, PLEKHH2, PLEKHJ1, PLK2, PLPP3, PLPPR1, PLPPR5, PLXND1, PNISR, PNKD, POFUT1, POGLUT1, POGLUT3, POM121, POM121C, POU2F3, PPARA, PPARG, PPARGC1B, PPFIA2, PPIF, PPM1E, PPM1K, PPME1, PPP1CC, PPP1R3F, PPP3R1, PPP4C, PRDM12, PRDM16, PRICKLE2, PRKCD, PRPF19, PRR14L, PRR3, PRRC2C, PRRG4, PSEN1, PSMA1, PTGR3, PTPN3, PTPN9, PTPRJ, PTPRT, PURA, QKI, RAB11FIP1, RAB11FIP2, RAB14, RAB20, RAI14, RAP1B, RAP2B, RAPGEF2, RARA, RASAL2, RASSF3, RASSF5, RBBP5, RBBP6, RBM12B, RBPMS2, RC3H1, RCAN2, RCOR1, RCOR3, RELN, REPS1, REPS2, RET, RETREG3, RFFL, RGL1, RGL2, RGS1, RGS6, RICTOR, RIMS3, RIMS4, RIPOR2, RIT1, RLIM, RMND5A, RNF111, RNF139, RNF141, RNF144A, RNF185, RNF207, RNF38, RNGTT, RO60, ROR1, RORA, RPGRIP1L, RPN1, RPN2, RPS6KA5, RPS6KB1, RREB1, RSAD2, RSBN1L, RUBCN, RUFY3, RUNDC3A, RUNX1, RUNX1T1, RUVBL2, RXRA, RYBP, SAMD10, SAMD4A, SATB2, SBF2, SBK1, SCAF11, SCAI, SEC24A, SEC62, SELENON, SEMA3B, SEMA4F, SEMA6A, SEMA6D, SEMA7A, SENP1, SERINC3, SERP1, SERTAD2, SESN2, SFRP1, SFSWAP, SFXN2, SGMS1, SGPP1, SH3BGRL2, SH3RF1, SHANK3, SHB, SHC3, SHC4, SHISA6, SHPRH, SIK1, SIPA1L3, SIX1, SLC10A7, SLC1A2, SLC22A23, SLC24A4, SLC25A14, SLC25A25, SLC25A44, SLC27A4, SLC35A3, SLC35F1, SLC35F3, SLC35F4, SLC38A4, SLC39A11, SLC39A13, SLC5A3, SLC6A1, SLC6A17, SLC6A4, SLC6A6, SLC7A11, SLCO5A1, SLFN12, SLITRK1, SMAD2, SMAD9, SMCHD1, SMCR8, SMOC2, SNAP25, SNN, SNX18, SNX30, SOCS4, SOCS6, SORL1, SOS1, SOWAHA, SOX11, SOX8, SP1, SP6, SP7, SPATA13, SPATA2, SPRY1, SPRY2, SPTLC2, SPTY2D1, SRGAP2, SRGAP3, SRL, SRP19, SRRM2, SRSF1, SS18L1, SSH1, ST14, ST3GAL6, ST6GALNAC3, STAG1, STAR, STIM2, STIMATE, STK32B, STK39, STK40, STMN2, STRBP, STX16, STX1A, STX5, STX6, SUB1, SUCLG2, SUCO, SUSD6, SUZ12, SV2A, SYDE1, SYT1, SYT2, SZRD1, TAB3, TADA1, TARDBP, TBC1D4, TBKBP1, TBP, TBR1, TCEANC2, TCIM, TEAD1, TENT4A, TET1, TET3, TFAM, TFAP2B, TGFBR1, TGFBR3, TGOLN2, THRB, TIA1, TLK2, TLNRD1, TMBIM6, TMCC1, TMED5, TMEM121B, TMEM127, TMEM170B, TMEM240, TMEM248, TMEM25, TMEM266, TMEM268, TMEM9B, TMPRSS7, TMSB10, TMTC2, TMUB1, TNPO1, TNRC18, TNRC6A, TNRC6B, TOX, TPPP, TRAF3, TRAPPC8, TRERF1, TRIL, TRIM13, TRIM23, TRIM46, TRIM71, TSC1, TSC22D2, TSLIG3A, TSPYL5, TTC39A, TXLNG, UBASH3B, UBE2F, UBE2K, UBE2N, UBE2Q1, UBE2V1, UBE2W, UBE4A, UBFD1, UBR1, UBR5, UNC13C, UNC80, UNKL, UQCC1, UQCC6, URGCP, USF3, USP25, USP42, USP45, USP46, VANGL1, VANGL2, VAPB, VAV2, VAV3, VBP1, VCF1, VEGFC, VIP, VPS26B, VSIR, WASHC4, WBP1L, WDR37, WDTC1, WIPF2, WIPI2, WNK1, WNK3, WNT3A, WSB1, WWC1, XIAP, XKRX, XPO1, YEATS2, YPEL2, YPEL3, YWHAB, ZBTB10, ZBTB18, ZBTB34, ZBTB39, ZBTB42, ZC3H12B, ZC3H12D, ZCCHC24, ZFAND3, ZFHX3, ZFHX4, ZFP36, ZFP36L1, ZFP36L2, ZHX1, ZHX3, ZKSCAN2, ZMAT3, ZNF106, ZNF148, ZNF329, ZNF385A, ZNF395, ZNF516, ZNF579, ZNF608, ZNF609, ZNF618, ZNF704, ZNF800, ZNF827, ZRANB1, ZZZ3
Column: pone.0093271.s001.xlsx-mmu-miR-27a-Supplementary_Table_1_continued_Predicted_targets_of_mmu-miR-27a_by_TargetScan_database_version_6_2

Genes (273): A1CF, ABHD17B, ABHD2, ABL2, ADD3, AFF1, AHCYL1, AKAP13, AKAP6, AMER1, AMMECR1, ARHGAP26, ARHGEF40, ARK2C, ARL15, ARMH3, ARPC4-TTLL3, ASAP3, ASH1L, ATG2B, ATP10A, ATP6V1A, BBC3, BCL2, BCL2L13, BCORL1, BNIPL, BRD2, BRWD3, BSN, C1orf115, CACHD1, CACNA1A, CACNA1E, CALM1, CASP14, CCN2, CDH5, CLIC5, CNNM3, COL5A2, COL5A3, CPEB2, CREB5, CREBZF, CRELD1, CSNK1G3, CTC1, CTNND1, DCAKD, DCLK1, DELE1, DENND1B, DENND4C, DGKB, DIP2B, DLG3, DNAJC3, DOCK2, DTNB, EARS2, EGLN1, ENOX2, ENSA, EPB41, ERBB3, ERBB4, ESRRG, ETV6, FAM117A, FAM91A1, FBXO46, FCHSD2, FEZF1, FGF1, FGF7, FGF9, FMN1, FNDC3B, FNDC5, FXYD3, GABARAPL1, GCNT1, GFOD2, GID8, GIGYF2, GLI3, GNS, GRHL2, GXYLT1, HABP2, HDAC7, HIPK2, HK2, HOXA7, HSPB7, HTR2C, IGF1R, IGF2R, IGFBP5, INO80D, ITGA6, ITGB8, ITM2B, JMY, KAT7, KCMF1, KCNC1, KCND1, KCNH8, KCNK10, KCNQ4, KIF3B, KLC2, KPNA1, KRAS, LANCL3, LARP1, LARP4, LASP1, LIFR, LIMK1, LMO4, LOC728392, LPAR2, LSAMP, MAB21L1, MAF, MAP1B, MAP3K7, MAPK7, MAPKAPK3, MARCKS, MARK2, MBOAT2, MCF2, MEGF9, MEX3C, MIPOL1, MIX23, MLLT3, MOGS, MPPED1, MRTFB, MSI2, MSL1, MTARC1, MTPN, MYBL2, MYO6, NDFIP1, NECAP1, NEURL1, NEXMIF, NFATC1, NLRP1, NOVA1, NPR3, NSD2, NUAK2, OSER1, OTUD4, PBOV1, PC, PDGFRA, PDK3, PGK1, PHACTR4, PHF6, PHLDB1, PHTF2, PLXNA2, PLXNA4, PPM1E, PPP2R3A, PPT2, PRKCE, PRPF19, PSD3, PSME4, PTBP3, PTGS2, PTPN14, PUS10, QKI, RAB2B, RANBP10, RARG, RASAL2, RASSF6, RBM24, REEP3, RER1, RMND5A, RNF122, RNF6, RPS6KL1, RSRC2, RTL9, SCAF8, SCAMP4, SCGB1A1, SCN2B, SEC62, SEMA6A, SH3PXD2A, SIDT1, SINHCAF, SIX4, SLC12A6, SLC16A2, SLC28A3, SLC30A8, SLC35A4, SLC38A2, SLC68A1, SLU7, SMARCD2, SMNDC1, SNX27, SNX30, SOBP, SOX6, SRGAP2, SRSF11, SSH2, ST8SIA4, STRN3, SVEP1, SVIL, SVOP, SYT3, TANC2, TAOK2, TAPBP, TARDBP, TCF20, TMEM121, TMEM33, TMEM41B, TNP1, TNRC6C, TPM3, TPM4, TRAM2, TRAPPC8, TRPC5, TRPS1, TSC22D3, TSEN34, TSKU, TTPA, TTYH3, UBE2E3, UNC5A, USP45, VAMP7, VAPB, VASH1, VPS37A, WDR37, WNT5B, XPO5, YIF1B, ZBTB44, ZFP91, ZNF148, ZNF236, ZNF275, ZNF282, ZNF395, ZNF618, ZNFX1
Column: pone.0093271.s001.xlsx-mmu-miR-143-Supplementary_Table_1_continued_Predicted_targets_of_mmu-miR-143_by_TargetScan_database_version_6_2

Genes (201): ABCB9, ACSL4, ACVR1C, ADAM19, ADIPOR2, ADORA1, AEBP2, ANKRD52, APC, APPL2, ARHGDIA, ARHGDIB, ARK2C, ATAT1, ATP6V1H, ATP8A2, B3GALT6, BASP1, BBC3, BDH1, BET1, BSN, CAPN6, CASK, CBX7, CC2D1B, CCNG2, CDK3, CELF3, CHD2, CHMP2B, CMIP, COL4A4, CPD, CTIF, CYB561D1, CYRIA, CYTH1, DNAJB7, DNAJC18, DUSP3, DYRK1A, EDA, EFNB1, EGR2, EIF4B, EIF4E, ELK1, ELOVL1, EPG5, EPHB2, ERP44, ETF1, FAM163A, FBXO21, FBXW11, FGFR3, FOXD2, FOXD3, FOXO4, FOXP1, FZD1, FZD4, GAB1, GABRG2, GATAD2B, GDI1, GGNBP2, GHSR, GID4, GID8, GLG1, GLIS3, GRHL2, GRIPAP1, GSK3B, GTF3C2, GYS1, HILPDA, HMGA2, HNRNPU, INPP5A, IPO9, IRAK2, IRF2BP2, ITSN1, KCNIP1, KCNN3, KDM2A, KIAA0040, KIAA1549L, KLHDC7A, KLHL3, KLLN, KPNA6, LHFPL3, LMO4, MAP2K4, MAP3K12, MBD6, MBTD1, MCAM, MCC, MCTP2, MIB1, MMP14, MMP16, MTCH2, MYADM, MYB, MZT1, NALCN, NCOA1, NCS1, NDC1, NDOR1, NECTIN2, NEFM, NFASC, NGRN, NKX2-4, NOTCH3, NR1D2, NXPH3, PABPC1L2A, PABPC1L2B, PAPPA, PARVA, PDE7A, PDIA6, PFN2, PI4K2A, PIK3AP1, PIK3R1, PIM1, PLP1, POLD3, POM121, POM121C, POU2F1, PRICKLE2, PRKAR1A, PRKCA, PRPS1, PRRT2, PTBP2, PTP4A1, QSOX1, RAB11A, RAD23B, RARG, RASGEF1A, RC3H1, RETREG3, RFC1, RIMBP2, RORA, RTKN, SCN3B, SECISBP2L, SGMS1, SHISA4, SLC1A2, SLC2A4, SMARCD1, SOCS7, SORCS3, SOX12, SP5, SRCIN1, SRF, SRGAP3, STMN4, STX5, SYTL4, TADA1, TAMALIN, TAPT1, TBC1D22B, TENM4, TENT4B, TET3, TM9SF3, TMCC1, TMEM106B, TP53INP1, TRIM66, TRPS1, TSPOAP1, TSPYL5, UBFD1, UQCRQ, UST, VCP, VPS53, VSIG10, ZDHHC3, ZEB1, ZFY, ZNF148, ZNF189
Column: pone.0093271.s001.xlsx-mmu-miR-150-Supplementary_Table_1_continued_Predicted_targets_of_mmu-miR-150_by_TargetScan_database_version_6_2

Paper: PMC3994002
